Paper: PMC9540764
Gene lists read by software from the paper's tables and supplementary files (Rummagene). Names were converted to human gene symbols, whatever the organism studied; row order is not kept.

Column: GCC-61-585-s001.docx-0-Gene
Caption: (11% of cohort); LS was predominant (n = 73), followed by FAP (n = 1**2**)  APPENDIX S2 Supporting information  Click here for additional data file
Genes (13): PMS2 APC SMAD4 MUTYH POLD1 MLH1 EPCAM GALNT12 STK11 BMPR1A MSH2 MSH6 POLE
